Source: Rummagene, which extracts columns of genes from supplementary tables. Genes are given as human symbols even where the study used another organism, and not in the table's order.

Genes (1361): A2M, AADACL4, AARD, AARS1, AARS2, ABCA12, ABCA6, ABCA7, ABCA9, ABCB5, ABCC11, ABCC12, ABHD12, ABL1, ABL2, ABLIM3, ACAN, ACAP3, ACBD7, ACLY, ACSBG1, ACSL3, ACSS3, ACTA2, ACTL6A, ACTN2, ACTRT2, ADAD1, ADAM12, ADAM18, ADAM8, ADAMDEC1, ADAMTS16, ADAMTS18, ADAMTS19, ADAMTS20, ADAMTS8, ADAMTSL1, ADCY2, ADCY7, ADCY8, ADCY9, ADCYAP1R1, ADD2, ADGRA3, ADGRF3, ADGRV1, ADH4, ADH6, AFDN, AFF2, AFF3, AHDC1, AKAP8L, AKAP9, AKNA, AKR1D1, ALDH4A1, ALK, ALMS1, ALPK2, AMER1, ANAPC2, ANK1, ANK2, ANKLE2, ANKRD6, ANKS1B, ANKUB1, ANO10, ANO8, AOPEP, AOX1, APBB2, APC, AQP1, ARAP1, ARHGAP20, ARHGAP26, ARHGAP35, ARHGAP36, ARHGAP45, ARID1A, ARID1B, ARID2, ARL14, ARMCX4, ARNT, ARPP21, ASAP2, ASAP3, ASB2, ASIC2, ASPM, ASPSCR1, ASXL1, ASXL2, ASXL3, ATF7IP, ATG2B, ATG4A, ATM, ATP11A, ATP13A4, ATP13A5, ATP2B3, ATP6V1C2, ATP7B, ATP8B2, ATP8B4, ATRX, ATXN1, ATXN2, AWAT2, B2M, B3GALT1, B3GALT2, B9D1, BAP1, BCHE, BCL11B, BCL3, BCOR, BDH1, BHMT2, BLTP1, BLTP3B, BMS1, BPIFB2, BPIFB4, BRAF, BRCA1, BRCA2, BRF1, BRINP2, BRIP1, BRSK1, BTN1A1, BUD13, C11orf52, C19orf81, C1QTNF7, C1orf116, C1orf94, C2orf72, C4orf51, C8B, CA7, CACNA1B, CACNA1C, CACNA1D, CACNA2D2, CACNA2D3, CACTIN, CAD, CALD1, CAMK4, CAMSAP2, CAMTA1, CARD10, CARD11, CASP2, CASP8, CASP8AP2, CASS4, CAST, CBLB, CCDC116, CCDC136, CCDC150, CCDC170, CCDC180, CCDC40, CCDC68, CCER1, CCIN, CCL7, CCNB1IP1, CCND1, CCSER1, CD163, CD300E, CD300LB, CD59, CDH1, CDH11, CDH12, CDH18, CDH23, CDH24, CDH7, CDHR1, CDK14, CDK2, CDK5RAP2, CDK6, CDKN2C, CDS1, CDX2, CDYL2, CEACAM16, CEACAM3, CEP162, CFAP251, CFAP61, CHAF1A, CHD4, CHD5, CHD6, CHD7, CHD8, CHEK2, CHL1, CHRDL2, CHRNB1, CHRNB4, CHST14, CHURC1, CIAO1, CIART, CIBAR2, CIC, CIITA, CILP, CILP2, CLCN7, CLDN25, CLEC10A, CLEC14A, CLIP1, CLK4, CLPB, CLVS1, CLYBL, CNBD1, CNOT2, CNR1, CNTFR, CNTN5, CNTNAP4, CNTRL, COBLL1, COL11A1, COL1A1, COL2A1, COL4A1, COL4A6, COL5A1, COL6A6, COLEC12, COQ5, CP, CPLANE1, CPXCR1, CRACD, CRAMP1, CRB1, CREB3L2, CREBBP, CSMD1, CSMD3, CSN1S1, CST9, CTCFL, CTHRC1, CTNNB1, CTNND2, CTTNBP2, CUL5, CUL7, CUX1, CUX2, CYC1, CYLD, CYP26B1, CYP2C8, DAGLA, DAPK1, DBH, DCAF12L2, DCHS2, DCTN4, DDI2, DENND6B, DEPDC5, DES, DESI2, DEUP1, DHTKD1, DIAPH2, DIAPH3, DICER1, DIP2A, DIP2B, DISC1, DISP3, DLG5, DLGAP2, DLGAP3, DLL1, DLL4, DMD, DMXL1, DNAH12, DNAH14, DNAH17, DNAH2, DNAH5, DNAH6, DNAH9, DNAJB5, DNM2, DNMBP, DNMT3A, DOCK2, DOCK4, DOK2, DOP1A, DPEP2, DPP10, DPP8, DPYD, DRD1, DSCAM, DSCAML1, DSG1, DSG3, DSP, DTWD2, DUSP22, DUSP7, DYNC1H1, DYNC1I1, DYNC2H1, DZIP1, EBF1, ECE2, EEF2, EFCAB5, EFCAB6, EFHC2, EGFLAM, EGFR, EHBP1, EHD1, EHMT1, EIF2A, EIF2AK3, EIF3B, EIF3E, EIF3H, EIF4A2, ELMO3, EMILIN1, ENOX1, ENPEP, EP300, EPHA5, EPHB6, ERAL1, ERCC1, ERCC4, ERCC5, ERCC6, ERG, ERLIN2, ERMP1, ESR1, ETNPPL, ETV1, ETV6, EXT1, EXT2, EYA1, EYS, EZH1, EZH2, F13B, F2RL1, F3, FAM120A, FAM161B, FANCC, FANCD2, FAR2, FAS, FAT1, FAT2, FBN2, FBP2, FBXL7, FBXO40, FBXO7, FBXW4, FBXW7, FCRL4, FCRLA, FCSK, FDXR, FGF18, FGFR3, FGFR4, FGL1, FHAD1, FHIT, FILIP1L, FLI1, FLII, FLT3, FMN2, FNDC3B, FNIP1, FOXN2, FOXP4, FOXS1, FREM1, FRMPD1, FSHR, FSIP2, FSTL5, FTSJ1, FUBP1, G2E3, GABRA1, GABRA4, GABRG2, GABRG3, GABRR2, GALNT16, GALNT8, GALNT9, GAP43, GAREM1, GAS7, GASK1A, GATA2, GATA3, GBF1, GBP5, GC, GCK, GCKR, GCOM1, GFRAL, GLP2R, GLT8D2, GLYATL3, GLYR1, GNA11, GNA14, GNAS, GNB1, GOLGA5, GORAB, GPA33, GPC5, GPHN, GPI, GPR108, GPR132, GPR148, GPR161, GPR45, GPR50, GPRC5C, GPRIN3, GRAP2, GREB1, GRIA1, GRIA2, GRID2, GRIN2A, GRIN2B, GRIN3A, GRIP1, GRM3, GRM8, GRWD1, GSDMA, GSS, GTF2F1, GTF3C1, GUK1, H3C12, H3C3, H3C6, H4C8, HACE1, HAPLN3, HDAC10, HDAC2, HDGFL2, HECTD1, HECTD4, HERC1, HERC2, HERPUD1, HES1, HIBADH, HIP1, HIVEP1, HLCS, HLF, HNRNPAB, HOOK1, HOOK3, HOXA11, HOXB5, HOXD3, HP1BP3, HRAS, HSPA13, HSPG2, HTR2C, HTR5A, HTT, IFI44L, IGF2, IGF2R, IGHMBP2, IHO1, IKBKB, IKZF1, IL10RA, IL17A, IL21R, IL4R, IL7R, ILRUN, INPP4A, INSRR, INSYN2B, INTS5, IRF3, IRS1, ITGA2, ITGAL, ITPR1, IZUMO2, JAK1, JAK2, JAK3, JAKMIP2, JAM2, JAM3, JMY, JUN, KANSL3, KAT6A, KAZN, KCNA10, KCNA2, KCND2, KCNH3, KCNH8, KCNJ12, KCNJ3, KCNMB2, KCNT1, KCNT2, KDM5A, KDM5B, KDM5C, KDM8, KDR, KEAP1, KERA, KHDRBS2, KIAA0408, KIAA1549, KIDINS220, KIF13A, KIF16B, KIF18A, KIF18B, KIF1B, KIF26A, KIF26B, KIF2B, KIF5B, KIF9, KIT, KLF4, KLF6, KLHDC4, KLHL13, KLHL17, KLK2, KMT2A, KMT2B, KMT2C, KMT2D, KNL1, KPRP, KRAS, KRT1, KRT27, KRT78, KRTAP27-1, KSR2, KTN1, L3MBTL3, LAMB4, LAMC1, LCK, LDAH, LDHC, LDLR, LFNG, LGI3, LGR5, LIG3, LILRA5, LILRB5, LIMCH1, LOXHD1, LPA, LPAR3, LPAR4, LPIN1, LRFN2, LRFN5, LRIT3, LRP1B, LRP2, LRRC27, LRRC34, LRRC49, LRRTM3, LRTM2, LRTM3, LSM14A, LSMEM2, LTA4H, LTBP1, LTBP2, LTBR, LUZP1, LY6H, LYRM1, MACF1, MAD1L1, MAGEB5, MAGEC1, MAGI2, MAML3, MAP2, MAP2K6, MAP3K1, MAP3K6, MAP4K1, MAP4K3, MAPK12, MAPK8IP3, MAST4, MATK, MAZ, MBD1, MBD2, MBNL2, MC4R, MCAT, MCHR1, MCM6, MDM4, MDN1, MECOM, MED1, MED13L, MET, METTL13, MGA, MINPP1, MITF, MKLN1, MLH1, MLIP, MLLT10, MLLT6, MLXIP, MMD2, MN1, MOCOS, MOGAT3, MON2, MORN5, MPL, MPP4, MPPED2, MRPL37, MSH2, MSL2, MSX2, MTA1, MTHFD1, MTNR1B, MTOR, MTUS2, MUC16, MUC6, MX1, MYB, MYBPC1, MYBPC3, MYCN, MYH1, MYH11, MYH13, MYH14, MYH2, MYH4, MYH9, MYO15A, MYO18B, MYO1A, MYO1B, MYO1H, MYO5A, MYO7A, MYOC, MYT1, N4BP2L2, NAA16, NAA25, NACA, NACAD, NALCN, NAP1L3, NAV1, NBAS, NCBP3, NCOR1, NCS1, NDST3, NDUFB1, NDUFS1, NEB, NECTIN1, NECTIN2, NEDD4L, NEK3, NELFA, NEUROD6, NF1, NFATC2, NFE2L2, NFKB2, NHERF4, NID2, NIN, NKTR, NLN, NLRP13, NLRP14, NLRP3, NLRP5, NLRP7, NOA1, NOD2, NOL4, NOS1AP, NOTCH1, NOTCH2, NOTCH3, NOX3, NPAP1, NPAS4, NPC1L1, NPNT, NPR1, NPRL2, NPTX2, NPY1R, NPY5R, NR1I2, NR2C2, NR4A1, NR6A1, NRAS, NRG1, NRXN1, NSD1, NSD2, NSD3, NT5C2, NT5DC3, NTNG1, NTRK3, NUMA1, NUP210L, NUP214, NUTM1, NWD2, NXPE3, OBSCN, OC90, ODAM, OGDHL, OLFM1, OLFM4, OLFML2B, OMD, OOEP, OPALIN, OR10K1, OR10K2, OR10Z1, OR11H6, OR11L1, OR13G1, OR2AG1, OR2AG2, OR2AT4, OR2B11, OR2B2, OR2G2, OR2W3, OR4K1, OR4X1, OR51A7, OR51D1, OR51F2, OR51M1, OR52B4, OR52K2, OR56A1, OR56A3, OR5AS1, OR5D18, OR5L1, OR5W2, OR6N1, OR6T1, OR6V1, OR8A1, OR8I2, OR8K3, OR8K5, OR9I1, OSBP, OSBPL10, OSBPL1A, OSBPL3, OSBPL8, OTOF, OTOG, P2RY13, P4HA2, PABPC5, PACSIN3, PAFAH2, PALMD, PAMR1, PAPPA, PAPPA2, PAQR9, PARD3, PATZ1, PAX5, PAX7, PBRM1, PBX1, PBX3, PCDH7, PCDHA4, PCDHA5, PCDHB14, PCDHGA1, PCDHGA5, PCDHGB1, PCGF1, PCLO, PCSK1, PDE1C, PDE3A, PDE4A, PDE4DIP, PDGFD, PDGFRA, PDGFRB, PDIA4, PDP1, PEAK1, PEAR1, PEG10, PEG3, PELI3, PELP1, PFKFB3, PGLYRP2, PHKB, PHLDB2, PHOX2B, PI4KA, PICALM, PIEZO2, PIGK, PIK3AP1, PIK3CA, PIK3CG, PIP5K1B, PKD1L1, PKD2, PKHD1, PLCB4, PLCE1, PLCG2, PLCH2, PLEKHG2, PLEKHG4B, PLEKHG6, PLEKHG7, PLG, PLOD1, PLPPR1, PLPPR2, PLPPR4, PLS1, PLXDC2, PLXNA4, PLXNB1, PMFBP1, PML, PNLIP, PNPLA3, PNPT1, POLE, POLR2A, POLR2B, POMT2, POPDC3, POR, POSTN, POU2AF1, POU2F2, PPAN, PPL, PPM1B, PPP2R1B, PPP2R5B, PQBP1, PRDM1, PRDM16, PRDM5, PREPL, PRF1, PRG4, PRICKLE2, PRICKLE3, PRICKLE4, PRKAG1, PRKD2, PROX1, PRRG1, PRUNE2, PSEN2, PSKH2, PSMD12, PSME4, PTBP2, PTEN, PTGFRN, PTK6, PTPN21, PTPRB, PTPRC, PTPRD, PTPRJ, PTPRK, PTPRM, PTPRN, PTPRT, PTPRZ1, PUSL1, PXDNL, QPRT, RAB11FIP1, RAB11FIP3, RAB11FIP5, RABGAP1L, RABGEF1, RAD21, RAD9B, RAF1, RAG1, RAG2, RAI1, RALGDS, RARA, RASA1, RASA3, RASGEF1A, RB1, RBBP6, RBM10, RBM15, RBM19, RBM25, RBM5, REG1A, REG1B, RELN, RERGL, RESF1, REST, RFT1, RGL1, RGMB, RGS2, RGS9BP, RHO, RHOA, RIMS2, RIT1, RNASET2, RNF185, RNF213, RNFT2, ROBO3, ROCK2, RORA, ROS1, RP1L1, RPE65, RPN2, RPRD2, RPS2, RPS6KA4, RRM2, RSKR, RTEL1, RTL1, RTL3, RUNX1, RUNX1T1, RXYLT1, RYR1, RYR2, RYR3, SAA2-SAA4, SACK1H, SAP130, SATL1, SAXO1, SAXO4, SCAF8, SCAMP4, SCARB1, SCARF1, SCN10A, SCNM1, SDK1, SDK2, SEC14L5, SEL1L2, SELP, SEM1, SEMA3D, SEMA4C, SEMA5A, SERPINA3, SERPINB10, SERPINB12, SERPINB13, SERPINB9, SESTD1, SETBP1, SETD1B, SETD2, SETDB1, SFMBT2, SFRP1, SFSWAP, SGSM3, SH3BP4, SH3GL1, SH3GLB2, SH3RF1, SH3TC1, SHPK, SHROOM3, SHTN1, SIDT1, SIGLEC1, SIGLEC14, SIGLECL1, SIL1, SIN3A, SIRT4, SIX5, SLAMF1, SLC10A1, SLC10A2, SLC11A2, SLC12A4, SLC16A12, SLC16A9, SLC17A2, SLC17A3, SLC22A1, SLC22A12, SLC22A5, SLC23A1, SLC23A2, SLC26A8, SLC26A9, SLC27A1, SLC27A4, SLC36A2, SLC38A7, SLC39A12, SLC45A2, SLC45A3, SLC4A10, SLC4A11, SLC4A8, SLC5A3, SLC6A2, SLC6A3, SLC6A5, SLC7A1, SLC9A9, SLC9B2, SLCO4C1, SLCO5A1, SLITRK2, SLITRK3, SLITRK5, SLITRK6, SLX4, SMAD4, SMARCA2, SMARCA4, SMCR8, SMO, SMPD2, SMURF2, SMYD1, SNF8, SNTG2, SNX27, SORBS2, SORCS1, SORCS3, SORT1, SPATA19, SPDL1, SPEN, SPHKAP, SPIDR, SPNS2, SPOP, SPTA1, SPTBN2, SRBD1, SRGAP3, SRRM2, SRSF2, SRSF5, ST6GAL1, STAB2, STARD9, STAT5B, STEEP1, STK11, STOX1, STX12, STX2, STXBP1, STXBP5, SUGCT, SULF2, SULT1C3, SULT2A1, SURF4, SUSD3, SVEP1, SVOP, SYK, SYNE1, SYTL2, SYTL5, SZT2, TAC1, TACC2, TAF3, TAF5, TANC2, TAOK2, TAOK3, TAS1R2, TASP1, TBC1D7, TBX3, TBXAS1, TCF3, TCL1A, TEAD1, TECTA, TENM2, TENM3, TENM4, TERT, TES, TET1, TET2, TEX14, TFAP2B, TFEC, TG, TGFBR2, TGM6, THBS2, THSD1, THSD4, TIAM1, TIMELESS, TIPE3, TJP1, TLE4, TLL2, TLN1, TM9SF1, TM9SF4, TMC8, TMCC1, TMCO6, TMEM132D, TMEM150B, TMEM176B, TMEM184C, TMEM260, TMEM74, TMIGD1, TMOD1, TMTC1, TMUB1, TNFAIP3, TNFRSF10D, TNFRSF14, TNFSF11, TNKS, TNPO2, TNRC6C, TOMM7, TOMM70, TP53, TP53I11, TP53I13, TP63, TPCN2, TPD52L3, TPR, TPRG1L, TRAF7, TRAK2, TRDN, TREM2, TRHDE, TRIM24, TRIM33, TRIT1, TRPM6, TRPS1, TRRAP, TSC2, TSHR, TSHZ2, TSPYL4, TTC39A, TTF2, TTN, TTYH3, TUBB4A, TUBG1, TUBG2, TUBGCP4, TUBGCP6, TUFT1, TULP4, TXNRD2, U2AF1, U2SURP, UBAP2L, UBQLN3, UBR3, UBR4, UBR5, UGGT2, ULK2, UNC80, USH2A, USP12, USP4, USP43, USP54, USP7, UTP20, VAT1, VAT1L, VCP, VGLL3, VIRMA, VPS16, VPS51, VRTN, VWA5B2, VWC2, VWCE, VWDE, VWF, WAS, WBP1, WBP11, WDFY4, WDR91, WFIKKN2, WNK1, WNT10B, WRN, WT1, XAF1, XIRP1, XPC, XRN1, YARS1, YES1, ZACN, ZAN, ZBTB16, ZDHHC24, ZDHHC3, ZFHX4, ZFYVE28, ZG16, ZHX1, ZIC4, ZIM2, ZMYM2, ZNF175, ZNF318, ZNF395, ZNF423, ZNF462, ZNF469, ZNF48, ZNF496, ZNF513, ZNF521, ZNF536, ZNF552, ZNF582, ZNF683, ZNF800, ZNF804B, ZNF831, ZNF841, ZP4, ZSCAN22, ZSCAN23, ZSCAN4
Column: NIHMS72313-supplement-Supplementary_Tables.xlsx-Supplementary_Table_5-Unnamed_6
Caption: be analyzed (see cohort design Extended Data Fig. 2a, patient characteristics Extended Table 1a-c, **Supplementary Table 1**)

Genes (514): AARD, ABCA6, ABCA9, ABCB9, ABCC12, ABHD12, ABL1, ACBD7, ACSL3, ACTN2, ACTRT2, ACVR1, ADAM12, ADAM8, ADCY2, ADCY3, ADCYAP1R1, ADGRA3, AFDN, AFF2, AFF3, AGT, AHDC1, AKAP6, AKAP8L, ALK, ALPK3, ANK2, ANKRD6, ANXA6, AOX1, ARAP2, AREL1, ARHGAP26, ARHGAP35, ARHGAP45, ARID1A, ARID1B, ARID2, ARRDC4, ASPM, ASXL1, ATG2B, ATP2B3, ATP8B4, ATRX, ATXN2, AWAT2, B2M, B9D1, BCL3, BLTP1, BMP1, BMS1, BPIFB4, BRCA1, BRCA2, BRI3, BRINP1, BTN1A1, C1QTNF7, C4orf51, CA7, CACNA2D1, CARD10, CAST, CBLB, CCDC116, CCDC93, CCIN, CCL7, CCNB1IP1, CCND1, CCSER1, CD163, CD300E, CD300LB, CD59, CDH11, CDHR1, CDK2, CHD8, CHRNB4, CHST14, CIART, CIITA, CLEC14A, CLPB, CLTC, CLVS1, CNTNAP2, CNTRL, COL19A1, COL3A1, CPQ, CPXCR1, CRB1, CREBBP, CRYBB3, CSMD1, CSN1S1, CTCFL, CUX2, CYC1, DAW1, DBR1, DCST2, DENND4B, DHTKD1, DICER1, DIP2A, DLG2, DLL1, DMP1, DNAH12, DNAH2, DNAH9, DNM2, DOCK2, DOLK, DPEP2, DPP10, DPP8, DRD3, DSCAM, DUSP18, DUSP7, ECE2, EDN3, EEF2, EGFR, EHD1, EIF3E, EML5, EP300, EPHA5, EPHA6, ERCC6, EXT1, EZH1, FAM120A, FAR2, FAS, FAT1, FAT2, FBN1, FBXL7, FBXW4, FBXW7, FCRLA, FHIT, FILIP1L, FLI1, FLII, FLT3, FNDC3B, FSIP2, FUBP1, G2E3, GALNT13, GALNT17, GALNT9, GARIN3, GATA2, GBP5, GCC1, GFRAL, GLIPR1L1, GLYR1, GMPS, GON4L, GPI, GPR132, GPR50, GPR65, GREB1, GRIK4, GRIN2A, GRK6, H3-3B, H3C12, HDGFL2, HEATR6, HECTD1, HECW2, HOOK3, HOXD4, HRAS, HTR2C, HTR5A, HYOU1, IKZF1, IL21R, IL7R, INTS5, ITGA2, ITPR1, IZUMO3, JAK1, JAK3, JAM3, JUN, KANK4, KAT6A, KCNH3, KCNH8, KCNT2, KCTD8, KDM5A, KDR, KEAP1, KHDRBS2, KIAA0408, KIAA1549, KIF13A, KIF16B, KIF18B, KIF5B, KLF4, KLHDC4, KLHL13, KLHL38, KMT2C, KMT2D, KNG1, KRAS, KRT1, KRTAP27-1, KTN1, LAMA1, LAMC1, LAMP5, LARGE1, LCK, LCP1, LDLR, LHX1, LMOD2, LPAR3, LRFN5, LRP1B, LRRC27, LRRC49, LTA4H, LTBP2, LTBR, MAD1L1, MAGEB5, MAML3, MAN1A2, MANEAL, MAP4K1, MAST4, MATK, MAZ, MBD2, MBNL2, MCAT, MCM6, MDN1, MECOM, MED1, MED13L, METTL13, MGA, MITF, MKLN1, MLH1, MLLT10, MMEL1, MON2, MPDZ, MPP4, MPPED2, MSH2, MTA1, MTHFD1, MTNR1B, MUC16, MYH1, MYH11, MYH9, MYO1H, MYOM2, MYT1, N4BP2L2, NACAD, NAP1L3, NCBP3, NCS1, NDUFB1, NEB, NECAB2, NECTIN1, NECTIN2, NEK3, NEUROD6, NF1, NFE2L2, NIN, NLRP13, NMT1, NOA1, NOD2, NOTCH1, NOTCH2, NPAP1, NPAS4, NPNT, NPR1, NPTX2, NPY5R, NR1I2, NR4A1, NRAS, NRCAM, NRG1, NRXN1, NSD1, NSD2, NSD3, NT5C2, NTRK1, NTRK3, NUP210L, NUP214, NUTM1, NWD2, NXPE3, OPALIN, OR10K1, OR10K2, OR10Z1, OR14C36, OR14I1, OR2B2, OR2T10, OR4X1, OR51D1, OR56A3, OR5D18, OR6F1, OR6K6, OR6N1, OR6X1, OR8I2, OR9G1, OSBPL1A, OSBPL9, OTOG, PABPC5, PACSIN3, PATZ1, PCDH10, PCDH12, PCDH7, PCDHGA2, PCDHGA5, PCGF1, PCNX1, PDE4DIP, PDGFD, PEAK1, PEAR1, PEG3, PFKFB3, PICALM, PIEZO2, PIK3CG, PINX1, PKD2, PKHD1, PKLR, PLCE1, PLCH2, PLCL2, PLEKHG2, PLEKHG7, PLXNA4, PMFBP1, PML, POPDC3, POSTN, POU2AF1, PPAN, PRDM16, PREPL, PRICKLE2, PRRX1, PRXL2B, PSME4, PTPRB, PTPRC, PTPRK, PTPRM, PTPRZ1, PUSL1, PXDNL, QPRT, RAB11FIP5, RAF1, RALGDS, RBM10, REG1A, RHOA, RIMBP2, RNF103, RNPEPL1, ROS1, RPRD2, RPS6KA1, RUBCNL, RUNX1, RUNX1T1, RYR1, RYR2, RYR3, SACK1H, SATB1, SATL1, SBNO2, SCARB1, SCN4A, SEMA3D, SEMA5A, SERPINB10, SESTD1, SFSWAP, SHROOM3, SHTN1, SLC13A4, SLC24A2, SLC36A2, SLC6A17, SLC6A2, SLC7A1, SLITRK6, SMAD4, SMARCA4, SMPD2, SMYD1, SNF8, SORCS1, SOX6, SPDL1, SPECC1, SPHKAP, SPOP, SPRY1, SPTA1, STARD9, STC1, STK11, STX12, SURF4, SYK, SYT6, SYTL2, SZT2, TAC1, TAF5, TANC2, TCHHL1, TENM4, TERT, TET1, TFAP2B, TG, TGM6, THG1L, TLX1, TMCC1, TMEM176B, TNKS, TP53, TP53I13, TRAF3IP3, TRAF7, TRIM24, TRIOBP, TRRAP, TSHR, TSHZ2, TTF2, UBAP2L, UBR4, UBR5, UCP3, UGT8, UNC80, UTRN, VAT1L, VIRMA, VPS16, VWC2, WAS, WFIKKN2, WNT10B, WRN, WT1, XIRP2, ZBTB16, ZFHX4, ZNF366, ZNF513, ZNF521, ZNF582, ZNF800, ZNF804A, ZNF827, ZP1, ZP4, ZSCAN23, ZSCAN4
Column: NIHMS72313-supplement-Supplementary_Tables.xlsx-Supplementary_Table_6-Unnamed_6
Caption: be analyzed (see cohort design Extended Data Fig. 2a, patient characteristics Extended Table 1a-c, **Supplementary Table 1**)

Genes (113): ACP6, ADAM23, ADAMTSL3, ADIPOR1, AFF3, ANKRD1, ANO4, APPL2, ARFGEF2, ARID1A, ARL11, ATG3, ATP2B1, B4GALT4, BBS2, BCAT1, BPIFB1, BTD, CALCOCO1, CASP5, CCDC191, CCNI, CDH18, CERCAM, CIP2A, CNTN1, COL28A1, COQ9, CPLANE1, CREB5, CREM, CRYGS, DNAH10, DNAH14, DNASE1L3, ECE2, EZH1, FBXW8, FKBP11, GASK1A, GCKR, GLRA3, GLS2, GRSF1, HECTD4, HOOK2, IGSF10, IRF2BP1, KCNH7, KDM4C, KRT24, LMF1, LRFN5, LRP1, LTBP1, LTBP4, MAP4K3, MLANA, MPPED1, MROH5, MSH2, MTA1, MYO3B, NAT10, NID1, NLRP4, NOS1, NTNG2, NUMA1, OR7A5, OR8A1, OTOGL, PAH, PARD3B, PCF11, PDGFRA, PLB1, PLTP, PNLIP, POGK, POLQ, R3HDM4, RAF1, REV3L, RGL3, RNLS, RPS27, S100A2, SIDT1, SKIL, SLAIN1, SLC15A4, SLC25A48, SLC6A19, SLC6A4, SLC7A13, SLC9A9, SNAPC5, STAT5B, TEP1, TNIP3, TNRC6A, TP53, TRAIP, TRIM59, TSSC4, TTN, USH2A, VTI1A, WIPI2, ZC3H18, ZNF582, ZNF800
Column: NIHMS72313-supplement-Supplementary_Tables.xlsx-Supplementary_Table_7-Unnamed_6
Caption: be analyzed (see cohort design Extended Data Fig. 2a, patient characteristics Extended Table 1a-c, **Supplementary Table 1**)

Paper: PMC5812436 (part 2 of 2)
